Paper: PMC11666236
Source: Rummagene, which extracts columns of genes from supplementary tables. Genes are given as human symbols even where the study used another organism, and not in the table's order.

Column: elife-94884-supp1.xlsx-gRNA_sequence-Table_1
Genes (9): SMAD7, ZNF33A, NR4A1, TFDP2, NFAT5, RUNX1T1, SOX6, GATA2, ZNF124

Column: elife-94884-supp1.xlsx-Marker_genes_iSAM_clusters-gene
Genes (1615): EIF3E, PHIP, HMGN2, GADD45B, MRC2, IL6ST, CXCL10, NIP7, TLE5, NREP, DYNLT2B, ICAM1, DIAPH2, BUB3, KDR, UBC, RPS14, NAE1, TIMP3, RPS15A, CCNL1, PIF1, SMIM26, ARL6IP1, LGALS1, RBBP7, CD40, COL15A1, RAPGEF5, FADS1, HNRNPA2B1, NDUFS5, KIF2C, TAGLN2, MCM3, ANXA1, VEGFA, CHEK2, TROAP, TMPO, PIH1D1, SHISA5, SYF2, KIF22, XPO1, AAAS, RAPGEF1, TUBB, ICAM4, CD276, CD24, HNRNPDL, ECI1, TUBB3, SOX7, RTN4, TOMM6, CLEC11A, ANAPC15, HES4, MASP1, FLCN, BSG, GNAI1, LAS1L, CCDC14, HNRNPD, NFKB2, TMSB4X, HJURP, AIFM1, RPN2, S100A6, LMNB2, EEF1E1, MYL4, LTBP4, CDC20, MRI1, MRPS26, CMTM5, NDUFAF2, MACROH2A1, RPL39, PLTP, RUVBL2, WDR43, ADAMTS9, EXOSC5, GCSH, XRCC6, ACAT1, EXOC3L2, STOM, CCNG1, HNRNPA1, NDC80, RPS2, H2BC9, CCDC88A, CENPM, PALLD, ITGB1, APOE, JAM2, TERF1, ADGRF5, PIP4K2A, RPL13A, MXD1, KIF5B, YWHAB, H1-5, RPL24, ILF3, TNFRSF12A, PVR, IGFBP3, RAN, TMOD2, JUNB, FBXL7, CAP1, EFNA3, WBP11, TAF1D, HAPLN1, SNRPF, H1-4, FAM216A, TPM3, MAP1B, TGFBR3, HBD, CDC42EP3, MAPKAPK3, MRTO4, RPS3A, CNBP, NOP16, RPA3, INCENP, PRKDC, COL4A1, CRIP2, CDH5, NET1, NPM1, LAMC1, IFRD1, RGS3, SCD, PNRC2, MCAM, RNF26, MGST3, COPS9, RPL10, PPM1F, ANP32A, PSMG4, C21orf58, NEDD9, ATP5F1D, KIF18A, VRK1, EIF1B, XIAP, PPA1, IER3, EMCN, PTN, HP1BP3, SUGP2, CDCA5, LTB, ESCO2, PECAM1, PBX2, DDIT4, AIF1, POLD3, TAOK1, PRKAR2B, F2RL2, RND1, MAP1LC3B, CCNF, DYNLL1, PSMC3, RPS3, CDC25A, RPS9, RPL18, YWHAH, TFPI2, RPS13, PPP1R14B, RACGAP1, RPS12, HAUS4, NDUFAF8, NUP37, UQCC2, NDUFA11, SNRPA1, ALYREF, ID1, TECR, ACTC1, PAPSS1, FOXM1, BANF1, RASGRP2, C1QBP, RABL6, SMC2, CD63, COL5A2, CD44, CDH13, YPEL2, PPIH, STK26, PSMC3IP, ODC1, GSTO1, TNFSF10, H3-3B, TPST2, IFITM3, HMMR, UBE2C, HOXB2, RALY, PHACTR2, CENPH, TFPI, IGFBP4, CALD1, CHORDC1, BGN, CD93, PHF6, HSP90AB1, DOCK9, HMGB1, KLF1, PALM2AKAP2, PNN, CALM3, IDS, MAGOHB, CTNNBL1, HMOX1, MYCT1, RASGRP3, PPIC, BAZ1B, ARMCX2, NUCLEOLIN, DOCK4, RAP1B, SOX4, DENND11, NME4, IARS1, H3C8, HAT1, SOX18, UNC5B, HBEGF, TMEM258, RAD51AP1, FAU, RDX, FRMD4B, H1-1, CKS2, KIF23, HADH, UQCC3, SERPINB1, CXCL3, SOX17, SACK1D, CYP1A1, IMP4, CENPQ, PAG1, CCT3, TXNDC17, RBM39, TSC22D3, ARRDC3, RPL10A, TFAM, BRI3, CKAP2, H3C2, TSPAN18, NUAK2, MYB, HNRNPL, HPRT1, CTSD, MRPL18, CCNG2, MYADM, NPR1, RPL23A, PRPS1, RESF1, MRPL12, POLD1, ATP5MC1, HECW2, YWHAQ, PLXND1, TOMM5, ASF1B, DIAPH1, H2AZ2, GALNT18, SRPK1, HSPA8, P2RY1, STX3, DHX9, FBXO5, SEPTIN6, ITGA9, B2M, DUSP5, FOXO1, IFI16, FDFT1, ACTG1, EIF3A, GINS1, PPM1G, CEBPD, NDUFAF3, EFNA1, SMARCB1, STC1, PDCD5, CNTRL, AKAP13, EMC9, TUBA1A, SLC39A3, FYN, S100A13, TM4SF18, CLEC14A, FNIP1, COMMD4, PARP1, ADAMTS1, FN1, IL4I1, DLC1, SAMSN1, JPT1, MRPS34, UTRN, MMP9, GJA4, GCHFR, CXCL5, ARHGAP19, KIF4A, MYL6, BMPR2, LDB2, AURKA, FTH1, PHLDA1, GNB1, PRDM1, CSTB, S100A11, GADD45A, RHNO1, ANAPC11, PRDX6, TRIM59, TSC22D1, SQSTM1, JAG1, ANP32B, DST, RPL11, PDCD2, FCER1G, VBP1, SAT2, PAICS, NOP56, CACYBP, RACK1, RALBP1, IDH2, CRYAB, PTP4A3, FAT4, DLGAP5, SSR3, ORC6, BAALC, KMT5A, NRARP, CLDN5, APEX1, EXOSC8, MARCKSL1, PLPP3, MMS22L, SPC24, ASAH1, LSM5, TMSB10, SH2D3C, FLRT2, CDK4, MGST1, PAQR8, MRPL14, FNDC3B, EHD4, EFNB2, RAD21, SSBP1, E2F1, MTHFD1, HOPX, FCGRT, RRAGD, PHF19, CDC6, EMP1, PITHD1, PEBP1, DLK1, YEATS4, EBNA1BP2, APLP2, TCF4, RRBP1, TIMCC, AAMDC, CIT, VGLL4, H2AC12, RFC2, SRP9, DIPK2B, SMARCC1, NRP1, CREBRF, FNIP2, PSMD14, DCBLD1, EWSR1, COX17, TCERG1, FURIN, SNRPC, SLC16A1, SNRPE, FDPS, ACTL6A, CEP57, ADA, PLAAT3, TUBG1, ARHGEF12, GRB10, NEK2, RPL19, PCMT1, PTTG1, FMNL3, RNASEK, FANCD2, COPS3, HSPB1, H2AC11, VAT1, PPP1R15A, QKI, APLNR, SPRY4, CD69, CELF2, FTL, SMC1A, FKBP3, CENPA, RPL18A, SPC25, PSMG1, SRGN, CNN3, YBX1, SRRT, EIF4A2, NPC2, HAUS8, CD9, AKR1C1, ISCA2, PSMA4, NACA, TIMM10, CBX3, CBX5, SUN2, UBE2T, KIF20A, THY1, CTSV, BCCIP, IVNS1ABP, PFDN5, SLC44A1, F11R, FKBP4, ARHGDIA, ZFP36, GNAI2, GTF2A2, DAB2, CCDC167, PRSS23, LRR1, PKM, NKG7, ZSWIM6, DDX46, HOXA11, NUDT1, NXN, BLVRB, DEPDC1, RPL22L1, HMGA2, UBALD2, TPR, MAFB, LSM4, TPX2, RPL14, USP1, TRA2B, ANLN, THOC7, COX5A, RPL30, ATOX1, MAST4, SERF2, BLCAP, CDKN1A, ODF2, IGF2R, RPS19, RPS8, ABCG2, TIE1, INSIG1, RPL7A, COL6A1, MRPS17, AURKAIP1, CDK1, SEMA3G, MDC1, NT5E, CMC2, HMGN5, EFCAB14, CENPW, MCM4, CTNND1, TMEM160, SGO1, CCDC18, TRIP12, CDC42BPB, GUK1, DNAJB1, HEY1, PARPBP, NPDC1, RPP30, CDCA2, UBE2S, RPL34, TMSB15A, BAMBI, RPLP0, PARK7, SHE, B3GNT2, RASIP1, CYCS, OSER1, RPL36, PITX2, CENPU, AHNAK, HNRNPA3, MROH8, CFL1, BUB1, RFC5, ADAM10, ERH, SNRPD1, PLIN2, DCAF7, TUBA1C, PREX1, UFD1, CTPS1, SSRP1, BBC3, SASH1, HMGN1, IQGAP2, EDN1, METAP2, CRYM, FOS, MAGOH, RUVBL1, NDE1, TMA16, CPAP, CRHBP, CSRNP3, NAMPT, MRPL57, RALB, KDELR1, MSH2, LSM7, CTHRC1, YWHAZ, MCM7, BCL2L12, COL4A2, LIMS1, BTF3, SERINC5, PIM3, SEC14L1, CDCA8, SDC4, HIPK2, TP53I11, CD320, CREB5, CKB, SNU13, PSMB2, CHAF1A, TTF2, NCAPD2, SLC19A3, HSPA6, GLA, CENPN, PODXL, NASP, ZWINT, RPS23, CLEC1B, AHR, TNFAIP3, ABL2, ATF3, TIMP1, H1-0, DTYMK, ANXA2, HSPG2, ABCE1, NFKBIA, RAB3C, SERBP1, SLIT3, G2E3, TGM2, CEBPB, CLSTN3, SET, FLT4, UTP14A, PIM1, COX8A, MGST2, RPS17, MTFR2, SPDL1, TRAP1, SRSF7, KLF6, PTGES3, PLK4, PSMA3, MXD3, DDHD1, NOTCH1, KIF18B, UBE2J1, NDUFA6, CPNE2, ARHGAP11A, TFDP2, CCT2, HPF1, RBX1, RIOK3, PGM2L1, TYROBP, YTHDC1, COL1A2, RGS2, CDC25C, DGKH, H2AZ1, NHP2, CCL20, MPHOSPH9, FEN1, YDJC, HOXA13, C12orf75, SF3A3, UBB, FKBP1A, CBX1, MRPL17, KITLG, UBA52, RNASET2, NCAPH, HMGXB4, POLR1D, SPAG5, SAP30, FJX1, SKA3, TOMM40, RPL5, EIF3M, ARHGEF15, RPS27A, SLC27A3, MRPS6, CLK1, JUN, HNRNPU, COL6A2, OSTC, PTMA, LRPPRC, COX7B, GAP43, CDKN2D, BCAP29, PKMYT1, RBP1, SPTBN1, GSPT1, SPATS2L, C1QTNF4, FBL, PHC2, PSMD11, DCTPP1, SIVA1, GIMAP4, SNRNP25, PDE4B, RSL1D1, GRK5, CARD8, WWTR1, BRD8, FOXC1, AFAP1L1, TRIP13, CEP55, KIF15, TMEM88, TRMT112, PPP1R16B, FNBP1L, SGO2, MEF2C, CALM2, DNPH1, TRAPPC5, HMGB2, RHOC, TOMM20, YES1, EIF1AX, LPAR6, MRPL3, GNAS, SC5D, SPRED1, MPZL2, RPS5, CXCR4, CCL2, NICOL1, BTK, EBP, VDAC2, FCN3, RPL13, IFT25, IGDCC3, SMS, MRPL4, FLNA, RFLNB, CD34, LBR, PMEPA1, THSD1, BEX3, GRHPR, HSD17B4, GABRE, CD99, ANKRD37, POMP, CCNA2, LY6E, NTS, RIN2, DUSP2, MTRF1L, GPSM2, FZD4, NME2, SNX3, CYB5A, GTF2F2, CTNNAL1, ATP5F1E, AURKB, NUSAP1, NFKB1, KLHL4, RGS5, EPAS1, PPP1R18, RNASE1, SEPTIN7, UBE2I, RBMS1, RPL35A, CRABP2, RPL7, A2M, CCT5, SRSF3, H2BC21, EIF5A, DEPDC1B, RPL39L, RTF1, ARHGEF39, RPF2, CENPF, FABP5, PRDX3, SSB, HIRIP3, PLK1, MCM2, CLNS1A, KCNK17, RPL3, CAVIN3, GMNN, TACC1, HNRNPUL1, MASTL, CEP295, SNRK, CITED2, LAMP2, FERMT3, PRC1, TCP1, PSME2, AHCY, TUBB6, HSPE1, DNMT1, MS4A4A, ITGA1, ATAD2, RANBP1, DNAJA1, MND1, UQCRH, H1-3, MBNL2, GBP4, H3-3A, MYO6, LTA4H, LYAR, PIMREG, CDC27, RAB11A, HOXA10, RRM1, ARHGAP29, ATAD5, HNRNPF, AKAP12, MTSS1, CDK6, TKT, CDK5RAP2, S100Z, DNAJC9, MMRN2, TMEM97, TFRC, WARS1, CALCRL, DLL4, VAMP5, MRPS12, STOML2, BRD7, FLT1, GGH, ITPRIPL2, IL32, PNP, KRT19, GTF3A, HSPH1, GATA2, MDH2, AP1S2, PRIM1, PIN1, NID1, NT5DC2, CLCN5, TUFM, KIAA0586, RBMX, CREM, TMEM14B, CSRP2, TAF9, AGRN, SLC2A1, RPL32, SPI1, RBM8A, ZEB1, MCM6, RPL7L1, PMP22, CKAP2L, RPS15, MT2A, ARHGEF7, SSR4, RPL36A, SMC3, PRCP, CCDC34, SRSF2, KPNA2, UNG, QPRT, DEPP1, PLK2, TXNIP, KPNB1, P4HB, RPL41, LUC7L3, GMPS, MYBL2, PA2G4, ZRANB2, DCAF13, MYO10, SNRPB, PUM3, COX7C, REEP4, ROCK2, NRGN, CCT4, CDT1, CPSF3, DCLK2, TOP2A, CENPE, PPDPF, HNRNPUL2, DUSP1, HSPA9, APPL1, NCBP2AS2, JAM3, RPL12, BPNT2, UPF3B, CCT8, CNOT1, EOGT, RABEP1, TPT1, RBFA, CTSH, NCBP2, FANCI, LAMB1, RFC3, HLA-DQB1, CCNY, COX7A2L, NUDT4, GTF2I, MTHFD2, LCP1, GPN3, BEX2, KLF7, MICOS10, ACTB, TIMM8A, RGS16, S100A10, ITGB3BP, ACTN4, CDV3, HMGB3, AP2A2, HAUS1, ATIC, PRTG, RPL35, PTPN12, LAPTM5, SLC25A5, VDAC1, HNRNPH3, TESC, MAFF, HSPD1, TJP1, LIPA, ATP11A, NCKAP1, MAPRE1, CCT6A, PSRC1, UROD, VCAN, CA8, SAT1, INSR, CDC45, ADCY4, PMF1, RPA1, MKI67, ANP32E, ZNF770, AAK1, PRR11, FBLN1, EDIL3, WEE1, IMPDH2, FBLIM1, LMNB1, ARPC5L, ARGLU1, CFLAR, KNTC1, ELK3, EZH2, MT-CO2, NUCKS1, ADSL, CAV1, DEPTOR, RBBP4, LSM3, FILIP1, GTSE1, AFDN, RPS16, MAP4K4, GSN, NNAT, CALM1, CCT7, GDF15, FAM107B, HMGCS1, UQCRC1, LIMCH1, PABPC1, APRT, PRMT1, XBP1, SLC2A3, CIP2A, DHFR, GLRX5, KMT2E, GLO1, TXN, TGFBR2, RAD23A, PKIG, NAP1L4, MRPL51, OCIAD2, ZNF93, SHCBP1, HSP90AA1, MPRIP, IGFBP5, COL3A1, SOX11, PPIA, TM4SF1, KNSTRN, LAPTM4B, ARHGDIB, NCAPG, JUP, SH3PXD2A, NCAPG2, F2R, RRAS, SKA2, RPSA, LARS1, TMEM65, KDM1A, NT5M, LPL, NOTCH4, SLC18A1, STMN1, SPIN4, HACD3, F2RL1, SPARC, SETBP1, GNG11, TAX1BP1, PDLIM1, CAVIN1, CTNNA1, MIF, SLIRP, H2AC16, FABP3, ADD3, SPRY1, MCM10, PBK, CCND3, HNRNPR, EIF3F, DBF4, RTKN2, SYNJ2, NOVA2, ALAS2, TSPAN7, PCLAF, CKS1B, TMEM100, LPP, H1-2, TOP1MT, RAC2, TPM4, POC1A, HEG1, DYNC1LI1, ADISSP, CENPK, ACYP1, BRIX1, PDAP1, MIS18A, YBX3, PSAP, COA4, MGME1, ILF2, CHCHD10, MTAP, ECT2, LIG1, RAB8A, TLNRD1, TPI1, CEP70, MRPL37, ENO2, GYPE, SLC38A2, CCND2, CCL4L2, TBX3, RTL8C, OIT3, LYPD6B, POLD2, DKC1, CDC50A, RPS26, ITGA2B, CPXM1, MYL12A, ASH2L, CD59, CMSS1, EIF4G2, MYH9, TMEM204, CDKN3, CEMIP2, ISG20, PTPRE, APOLD1, NES, CDCA7, CDC25B, LBH, RMI2, HNRNPAB, HINT2, BLM, EIF1, TYMS, ITPA, SCML1, CDCA3, OXR1, NINJ1, MYLIP, PGP, MYC, HMG20B, MRPL22, NHSL2, ARPC5, DSCC1, GRN, ACTR3, FAM124B, NSD2, LIFR, PHGDH, TIMM8B, HDIP1, TMEM14C, H2AX, NUDC, RAD51, VDAC3, SNRNP40, NHERF2, RPS6, DSN1, HEY2, KIFC1, HDGF, STIP1, GMFG, BRCA1, TSPAN13, DUT, RPL22, UHRF1, APP, ERBIN, SRM, MDH1, RANGAP1, SNRNP48, CKAP5, PSMD2, RNF7, WSB1, COA1, ACTR2, PCDH10, PLAGL1, RRM2, TACC3, GAD1, EEF1D, RPS28, SKA1, CST3, PHLDA2, MELK, SMARCA4, TUBA1B, SLC5A3, DUSP6, TUBB2B, ZMYND8, CXCL1, DDX39A, CYP1B1, BARD1, LDHB, TCIM, UBA2, PACC1, ECSCR, PPIF, POLR2H, KIF11, MECOM, NOB1, DEK, CTCF, BST2, IFITM2, NUF2, RAB31, RFC4, PDGFB, MAGED1, TEK, RPL26, CRIM1, ENG, DEGS1, RPS25, ASPM, SMIM1, PLEKHG1, GGCT, S100A16, SYNE2, TGFB1, RNASEH2B, GNL3, HELLS, GMPR, ALDH7A1, LYZ, RNF149, ENY2, CDCA4, CCDC85B, DDIT3, RELB, NDN, MTF2, SIPA1L2, DDX21, HLTF, TALDO1, PLVAP, IQGAP1, TRAPPC6A, KIF1B, SRSF10, MYH10, RSRC2, SDCBP, ISYNA1, PLIN3, CHCHD2, SMTN, STIL, KRT10, BMP2K, RPS4X, CIRBP, H3C4, ID3, TCOF1, DSP, GYPB, BIRC5, CD81, DTL, SUPT16H, HAGH, MRPS15, MARCKS, RGS10, NFE2, CAMLG, DAAM1, SLITRK5, MCM8, ZNF850, NDUFS6, SNRPA, NEU1, TOP1, NENF, NOPCHAP1, GJA5, MAP1LC3A, MIS18BP1, DDX17, HNRNPA0, UBE2N, MZT1, PSMD1, PTPRB, ADGRL4, NOLC1, RPL17, TNFAIP1, TPRKB, KDELR2, RUNX1, CPXM2, NPR3, BCL6B, ZFP36L2, CLSPN, NCAPD3, RRAD, COLEC12, MSH6, CENPV, FBN1, CTSC, NFKBIZ, RALA, EIF4A1, SEMA4C, MAD2L1, POLR3K, HLA-E, MCM5, RPS24, BEX1, POP7, ATP11C, IGFBP2, NFIB, MRPL47, RPA2, MAT2A, ESAM, RCC2, NRP2, S100A4, RAMP2, MIDN, CSE1L, SFPQ, PROCR, EIF3J, ITGA5, RFK, TMEM106C, H4C3, NOP58, SNRPD3, GJA1, TUBB4B, CENPC, GINS2, PTMS, SCLT1, SIPA1, FUS, SHANK3, TNFRSF1B, BOLA3, CALR, GABARAP, DOCK6, TCEAL4, ARMCX6, SF3B6, CCNB2, RPL8, RPS18, HSPA1A, SLC45A4, NR2F2, CSF1, CCN1, CCNB1, ZFHX3, RPL4, SAE1, NCOA3, BHLHE40, EXOSC7, PFN1, TNIP1, ETS1, ABHD17A, EEF1B2, NUDCD2, ARPC2, MSMO1, TTK, PSMB3, HNRNPM, TK1, SLC25A37, SMAD9, CCDC80, H1-10, PEA15, MMP14, HMGA1, SFRP5, ATP5F1A, HS3ST1, BUB1B, NUP93, EXOSC9, DDX5, PLCG2, HMGN3, MTCH2, BRCA2, KTN1, SMAD6, NME1, VPS29, GAS2L3, SRGAP1, SEMA6A, SMC4, RPS27, LRIG3, CTNNB1, H2AC20, PXDN, DEDD2, PSIP1, KIF20B, KIF14, DNAJB4, MYL12B, MACF1, CCNB1IP1, MRPS25, SNX5, CAPNS1, COG3, CREG2, BID, BICD1, ENC1, DIAPH3, OLA1, ITM2B, SNRPG, KNL1, ACAT2, SLC3A2, LMO2, CYC1, SGK1, NDUFB2, GATA1, LRP11, TIMELESS, B4GALT5, SLC7A8, RHEB, SERPINH1, NUP107, XRCC5, GPATCH4, TCEAL9, CHEK1, RPL29, MYCN, NIFK, HSPA1B, PCNA, VIM, SMARCA5, FGFR1, CXCL2, TUBB2A

Column: elife-94884-supp1.xlsx-Marker_genes_in_vivo_AGM-gene
Genes (699): GJA4, ATG4A, PPT2, PYCARD, PROX1, LRRC36, PLD3, ARHGAP10, DYSF, PXN, TSC22D1, NDC80, BRCA1, CYTL1, ACAT2, OLFML3, FLRT2, PRSS23, SMAGP, NRP2, COMT, A2M, DUSP6, ANP32E, SPAG5, REEP1, FN1, E2F1, KIF2C, CMTM3, TUBA1B, CARHSP1, MCM10, NCOA7, CTHRC1, ITPR2, HAPLN3, MTRF1L, AURKB, ARK2C, GPR19, GINS4, TPX2, GRAP2, TMEM59, HOXD1, UNC5B, FANCI, LY6G5C, GUCY1A1, SYNGR2, DYRK2, FOXC1, SLC2A3, H2BC21, CDT1, NPR1, ADAMTSL2, SNCG, TFPI, KCNK17, DPYSL2, CENPM, CSRNP3, TCF4, H2BC9, TCN2, RTEL1, CHRM3, TRIP13, PPM1F, S100A13, HOXD4, SH3PXD2A, ELOVL7, MPP1, ELOVL4, RAD51, NHSL1, ARHGDIB, IL32, RNF157, SMAD7, RPL39, TMCC3, RESF1, GJA5, HSD11B2, IFITM1, COLGALT1, SMAD6, HES6, NR2F2, ARHGAP28, TLL2, SEC14L1, RANGAP1, RNASEH2A, TMEM100, HMGA1, LIMD2, CDC45, TUBA1A, MKI67, CSRP2, ANLN, TTK, LRP5, GBP4, AHNAK, KBTBD11, ITM2B, ZGRF1, PCNA, SIDT1, TLR4, MME, CFAP43, NRIP1, PCLAF, PITPNM2, ABRACL, PCDH17, MXRA5, CENPF, BTG2, MARCKS, DTYMK, PLK1, ECM1, LMNB2, LRIG3, ELAVL2, NEFM, TSPAN7, SVIL, HMGB1, DPY19L2, RRM1, IRX3, HUNK, MRPL14, KIF4A, MEIS1, RARG, ACKR5, DUSP4, IRF2BP2, NQO2, HOXD3, FOXS1, UHRF1, MAP1B, SNN, ST8SIA1, ATL2, NFIA, ODC1, IFI44L, HIC1, MAF, LEF1, SMC4, COL13A1, MLLT11, MDC1, CD44, TLNRD1, TTC13, CFH, HERC1, EFNB1, GNPTAB, TACC3, VAV3, TAGLN2, SH3GL1, PDE8B, GATA6, EPS8L1, HOXB2, SRGN, RPS6, SPACDR, SOBP, GAS2L3, CHST2, AKAP12, MT1X, SPOCK1, SRGAP1, OSBPL3, CRABP1, TXNIP, MELK, APOL1, NFATC2, HAPLN1, CCNB1, TRAF5, IL11RA, LPIN1, FOXM1, MIS18BP1, FZD6, CCNE1, CPNE5, H2AX, SATB1, STXBP2, GALNT18, CDC6, STMN1, ASF1B, TROAP, CENPU, CENPE, AMOTL1, S100A16, HES4, GPX7, ARHGEF39, CRMP1, KIF20B, ME3, SOX6, ESPL1, SEMA6A, MMRN1, RPL7, SERPING1, MYORG, CHEK1, ABCC4, MAP1S, CLSPN, SSBP2, ZSCAN10, PRRT2, GSTK1, DEPDC1, RPS3A, PIM3, TMSB4X, ABLIM3, NTS, ARPC2, CYSTM1, ARHGAP4, ACE, ITGB1, EMP1, L1TD1, CSE1L, NFIL3, EPHA2, RBMS1, SPON1, S100P, ETS2, NNAT, MYCT1, ADM, MYLK, TFF3, PCGF5, KIFC3, ANPEP, EVL, HMMR, TRIB2, HMGN2, FANCD2, SPC25, ING1, S1PR3, CD248, RBP5, MAFB, DHCR24, EPHB3, EPB41, SYT6, KIF15, ADAM15, SLC1A3, SLFN13, HEXA, KIF14, NUF2, CHAF1B, UBE2C, RPL34, SEMA3G, TRIM59, PRC1, DIXDC1, NAV3, IL16, SNTB1, GGH, VWA1, TMEM120A, P3H2, SYTL2, OCIAD2, CAVIN2, SEMA5B, CEP126, CYSLTR1, CGNL1, PCDH10, BMPER, OCLN, F2R, SULF1, PLCG2, SEC13, FNBP1, COTL1, DHFR, GMNN, ACSL3, RBP1, ARHGEF15, ST8SIA4, RPL29, S100A10, DENND2B, MLKL, TRPS1, UBASH3B, HCFC1, TFDP2, BICD1, AGTR2, STRN4, PDIA5, DUSP1, TRO, CSPP1, DLGAP5, RND1, PFKFB3, CKAP2L, RAPGEF4, ANKS1A, CNPY2, COL23A1, LAMC3, SERPINB9, CLEC3B, PHF19, ARRDC1, BZW2, ITM2A, CROT, KLK6, APLNR, MCM7, STON2, DIPK2B, LHX6, ANGPT1, STC2, DKK1, PALD1, CENPH, PIF1, USP53, BEX3, PRDM16, TACR1, CST3, LBH, TMSB15A, MAP3K1, TUBB2A, GTSE1, VAT1, SLC29A1, OAS1, FXYD6, ESCO2, CARTPT, BGN, CKS1B, DRAM1, KIT, CHTF18, CTNNAL1, LXN, ADD3, TAX1BP1, CXCR4, TNIK, B2M, DOK4, MAD2L1, KIAA1217, DEK, HSPA12A, ZWINT, ALDH1A2, IFITM3, CYB561, MAN1A1, SLC45A4, BEX2, ATF3, SMAD3, PTTG1, GCA, AFAP1L2, PAPSS1, MYBL2, SIPA1L2, HMCN2, IL18R1, HOXD8, SGO2, STEAP1B, MYLK2, SNAI2, NES, PCBD1, IQGAP3, GSN, KIF20A, SEPTIN6, CENPV, PJA1, TP53I11, SLIT2, CCNB2, RUNX1, HMGB3, NCAPH, GPR143, BMX, KCNC4, TIMELESS, MAPRE2, TPD52L1, FZD10, PLPP3, ZNF829, LTBP4, TUBA1C, POLA2, RGL1, TBX1, MTUS1, RUNX1T1, BEX1, PUS7, HMGN4, BNIP3, S100A6, GINS3, NSD2, SERPINB6, DLL4, ARHGAP11A, KLF4, MRC2, PDCD4, TOP2A, HJURP, TUBB4B, MECOM, MCM2, GJA1, FNDC5, SNTB2, CDC20, UBE2J1, VPS37B, LST1, RRM2, ATAD2, SETBP1, PEA15, EPAS1, SOX11, PEG10, MLLT3, NUSAP1, CD200, NDUFC2, ELN, CDKN3, PLTP, EPHA4, KIF5B, PCDH12, PLCB2, NOSTRIN, B3GNT2, C18orf54, PON3, ZNF331, PIMREG, IGFBP6, KITLG, COBLL1, COL6A2, ATP6V0E1, SPARC, CDCA8, SEPTIN4, SSRP1, RGS16, SNX10, ISYNA1, CD24, KIF18B, HOOK1, CDCA4, PBK, SYT1, CETP, TUBB, GYPC, EDN1, KLF2, EFNB2, MEOX1, SEMA6D, LYPD6B, ID2, SHISA6, DIAPH3, MEPCE, CLEC14A, PIEZO2, TK1, CENPW, BTK, SKA3, NENF, GIMAP7, ASPM, CAVIN1, SERINC5, BCL11A, PRR11, E2F7, KCNK6, SULF2, FSCN1, RGCC, ENDOD1, STIM2, CDC42EP4, SKA1, ANXA2, LIG1, NR2F1, FREM1, CFAP161, COMMD6, DEPP1, DOCK4, RPA3, BST2, CDCA3, CEP112, ARHGEF3, SLIT3, HEY1, LRP11, HPCAL1, DPYSL3, CBLC, LRP12, ZBTB39, GNG2, UBE2T, WFS1, MYB, BUB1, RPS14, H2AZ1, MCM4, IL17RD, FMNL2, SYNPO, RPS18, RPL31, PDLIM1, EFNA1, THRB, NET1, APCDD1, F11R, EPB41L3, JUP, LOXL2, IL33, ARGLU1, BCHE, SOST, APLP2, ABLIM1, CIT, HEY2, MT2A, RGS5, YWHAH, HMGN5, ANXA3, ZFP36L1, PDE2A, SYNE2, PLVAP, FAT4, PLAGL1, HELLS, PDGFB, LDHA, SMARCA4, SELENOW, PTPRN2, PLEKHA1, TM4SF18, MYL6, IL1R1, TIMP1, RCSD1, APLN, NEK2, CTSL, RASGEF1B, ARID5B, NID1, SHCBP1, NT5E, C1orf21, GP9, KIF23, CDK1, C21orf58, TM4SF1, MRI1, RAD51AP1, PALMD, PRKG1, ZSWIM6, PROCR, GGT5, MAN2A1, IGSF1, RHNO1, SLC41A1, KPNA2, SMAD9, ORC6, S100A3, S100A4, ICAM1, NECTIN1, KIF18A, JPT1, CXCL2, APOLD1, DRAM2, KANK3, CCNA2, MYO1B, MN1, ETV4, TCF19, BIRC5, CCND1, GMFG, TUBB6, BAALC, CPQ, CDCA5, UBTD1, SV2C, KALRN, CD47, MBNL2, UQCC2, SLC16A1, UTRN, SGK1, VSNL1, ITGA8, PSAT1, ST3GAL1, ADGRG6, TUBB3, MYL9, KNL1, SORT1, RABGAP1
